Gene lists read by software from the paper's tables and supplementary files (Rummagene). Names were converted to human gene symbols, whatever the organism studied; row order is not kept.

Genes (7): RPS15 RPS13 RPS17 RPS20 RPS19 RPS16 RPS18
Column: 41598_2021_Article_4734.nxml--Solution_No
Caption: The result of preference degree was listed in Table **7**  The non-inferior solution set based on sensitivity ration with preference degreeS11S12S13S14S15S16S17S18S19S20

Paper: PMC8764080
